Gene lists read by software from the paper's tables and supplementary files (Rummagene). Names were converted to human gene symbols, whatever the organism studied; row order is not kept.

Genes (87): MYOF SLC13A4 GNAZ RAN MYO1C IFT27 ITGAV GNAI1 CHMP1B CYFIP1 RPS2 SLC1A5 NIBAN1 GNB2 ATP1B3 EPB41 CHMP4B RAC1 CIB1 DCDC2 RAB5B IFT88 HVCN1 RP2 IFT54 PSMB6 PLSCR3 CD5 SNAP23 STXBP2 MYO1G EHD4 FCGR1A SLC7A5 LIN7C GSTM3 SLC6A13 VPS28 CYBA OCLN ARL3 KCNJ13 YKT6 FLOT2 GPRC5C RAP2B ITGA4 RHOG PSMA7 GNG12 CAPZA2 IFT57 CD48 PEF1 SLC19A1 SLC20A2 ASS1 CHMP4A LTB4R TSG101 GNA11 CCT4 C16orf54 ARL13B SPN RRAS STXBP1 RAB14 CSPP1 CD9 HEBP1 WDR35 IFT74 PTPRC CCT5 VPS37B ISYNA1 SLC44A1 ADCY3 FCER1G SLC2A3 IFT20 RRAS2 GNAI3 ITGAX TSPAN6 EPB42
Column: JEX2-4-e70076-s008.xlsx-Sheet1-Gene_name

Genes (20): ACTB CD81 YWHAZ CD47 HSP90AA1 HSPA8 CD9 ENO1 TSG101 ANXA2 SDCBP GAPDH EEF1A1 PDCD6IP PKM FLOT1 ITGB1 LDHA HSP90AB1 FLOT2
Column: JEX2-4-e70076-s003.docx-0-EV_marker; JEX2-4-e70076-s003.docx-1-EV_marker

Paper: PMC12339045
